Gene lists read by software from the paper's tables and supplementary files (Rummagene). Names were converted to human gene symbols, whatever the organism studied; row order is not kept.

Genes (9): ANPEP, CD14, CD4, CD8A, DPP4, FCER2, FUT4, ITGB2, MME
Column: 12974_2015_352_MOESM7_ESM.docx-0-Case_ID

Paper: PMC4506578
